Paper: PMC7264203
Source: Rummagene, which extracts columns of genes from supplementary tables. Genes are given as human symbols even where the study used another organism, and not in the table's order.

Column: 41398_2020_Article_845.nxml--Unnamed_0
Caption: we next measured selected cytokine, chemokine, and growth factors in hippocampal tissue from PND 5**1**  Protein levels of cytokine, chemokine, and growth factors in the hippocampus at PND 51–55AnalyteIL-1βIL-18IL-1ɑTNFɑIL-6IL-12 (p70)IL-17IL-7IL-2IFNɣIL-4IL-5IL-10IL-13G-CSFGM-CSFM-CSFCXCL1CCL3CCL20CCL5CCL2VEGF
Genes (15): IL10, CCL2, IL7, CXCL1, CCL20, VEGFA, IL13, IL17A, IL5, CCL5, IL2, IL18, IL6, CCL3, IL4
